Paper: PMC11519379
Source: Rummagene, which extracts columns of genes from supplementary tables. Genes are given as human symbols even where the study used another organism, and not in the table's order.

Column: JEM_20241091_TableS3.xlsx-Sheet1-Gene_annotation
Genes (258): AAK1, ACBD5, ADAM10, ADARB1, AFAP1, AGTPBP1, AKAP9, ANGEL2, ANKRD11, ANKRD13D, ANKRD36C, ANKS1A, ANLN, AP3D1, APBA3, APBB1IP, APPBP2, ARAP2, ARHGAP35, ARID1A, ARID5B, ARIH2, ARL17B, ASH1L, ATF7, ATF7IP, ATP13A1, ATP5F1B, BABAM2, BAG1, BARD1, C15orf61, CA12, CADPS, CALM3, CAMK1D, CAPN7, CASK, CBFA2T2, CBL, CBX5, CCM2, CD3E, CD4, CDC14A, CDC42, CDCA5, CELF1, CENPF, CHD7, CLASP2, CLEC2B, CNOT1, CTDSPL2, CYB5B, CYTH1, DCAF7, DCK, DDX42, DHX15, DIP2A, DIP2B, DNAJC3, DYNC2H1, E2F3, EHBP1L1, EIF4G3, ELK4, EML4, EPC2, ESRRG, ESYT1, EZH1, FAM107B, FERRY3, FHIT, FKBP5, FNTA, FXYD5, GARRE1, GATAD2A, GCNA, GDI2, GGA3, GLG1, GLS, GNAO1, GNB1, GTSE1, HDAC1, HECTD1, HERC4, HMG20A, HMGB1, HNRNPD, HNRNPLL, HUS1, IFFO1, IKZF3, ING4, INPP4B, INTS6L, IQSEC1, ITM2B, ITPKB, KCTD20, KDM2A, KDM4B, KHDRBS1, KLF12, KLHL5, KMT2E, KPNA6, KRABD5, L3MBTL4, LIMK2, LRRFIP1, MAP2K6, MAPK8IP3, MARCHF3, MATR3, MCTP2, MED15, MEGF9, MEMO1, MGA, MICU3, MOB3A, MROH1, MRPL48, MRTFA, MUC20, NBEAL2, NCOA1, NCOA3, NCOA7, NCOR1, NDUFV2, NF1, NFAT5, NFKBIL1, NFX1, NLRC5, NOL9, NPIPB13, NSD1, NUB1, NUMB, OTUD7B, PAM, PANK4, PEAK1, PHACTR4, PHF20L1, PHIP, PHKB, POLR1C, PPFIA1, PPP1R12A, PPP6R3, PRKCQ, PRMT2, PRORP, PRPF39, PTP4A2, PTPRD, PTPRK, PTPRN2, PUM1, RAB14, RABEP1, RAD9A, RBL1, RBL2, RBM33, RBM39, RERE, RIC1, RICTOR, RIT2, RNF11, RNF115, RNF126, RNF213, RNMT, RORA, RPTOR, RSBN1L, RSRC2, RTN3, RUNX1T1, SAE1, SATB1, SCAF8, SCAPER, SEC23A, SEPTIN7, SF1, SFI1, SLC35E2B, SLC39A12, SLC44A4, SLC9B2, SMG1, SND1, SNTB2, SNX27, SPDYE3, SPPL3, SRP68, SRPK1, SSU72, ST6GAL1, STAT5B, STIM1, STX5, STX6, SUGP1, TANGO6, TAPBPL, TJP3, TLE5, TMX4, TNKS2, TPP2, TRPC4AP, TXLNA, UBASH3A, UBE2F, UBE2G1, UBE2K, UBR2, VAV1, VKORC1L1, VMP1, VPS13A, VPS13C, VPS13D, VPS53, WDR70, XPO6, YWHAE, ZBTB7C, ZFAND3, ZGPAT, ZNF157, ZNF276, ZNF28, ZNF460, ZNF461, ZNF567, ZNF596, ZNF609, ZNF626, ZNF714, ZNF721, ZNF836, ZNF84

Column: JEM_20241091_TableS6.xlsx-Sheet1-Marker
Genes (56): B2M, B3GAT1, BTLA, CCR4, CCR5, CCR6, CCR7, CD160, CD2, CD200, CD27, CD274, CD276, CD28, CD38, CD4, CD40, CD40LG, CD44, CD47, CD48, CD59, CD6, CD69, CTLA4, CXCR3, CXCR5, ENTPD1, FAS, HLA-C, HLA-E, HLA-F, HLA-G, ICAM1, ICOS, IL10RA, IL12RB2, IL21R, IL2RB, IL7R, ITGAE, KLRB1, KLRG1, NECTIN2, PDCD1LG2, PVR, SELL, TIGIT, TNFRSF10A, TNFRSF10B, TNFRSF14, TNFRSF18, TNFRSF1B, TNFRSF4, TNFRSF8, TNFSF14
